Paper: PMC3153389
Source: Rummagene, which extracts columns of genes from supplementary tables. Genes are given as human symbols even where the study used another organism, and not in the table's order.

Column: jbmr0025-0339.nxml--Gene_symbol
Caption: STAT1GBP1IL15RACXCL10IL15CCL2CXCL14IFI44CXCL9IFIT2IL5RAIL17RBSTAT2TNFSF10IL12RB2IFI44LTRAF1GBP2TRAF6IFI35IFIT3IFNGR2CCL8IL1RNIL6STIL7IL18R1IL21RIL22RA2IL23RIL24IFNA4CCL14, CCL15CCL23IL13RA2IL17RDIL12AIFI27IL9RIFNA1IFIH1TRAF5CXCL12IL18BPIL1R1IL11IL17RCCCL20IL16IFNA2CCR1IL6IL11RAIL22IL23ATNFCCL7CXCL2CXCR3IL1BIL3IL9TRAF3IP1CXCL3IL1R2IL28ACCL26IL27RATNFRSF11BIL17EIL1AIL8IL17IL26IFNAR1JAK1IFI30CCL17CCR9CXCL13CXCR6CX3CL1IL28A /// IL28BTRAF4CCL4CCL18IL10IFITM3TNFSF11CCR2IL22RA1IFNB1TRAF3CCR6CCR8CXCL1CXCL6IL18RAPCCL22TNFRSF11ACCL3, CCL3L1CCL24CCR3IL17DIL17RIFNA10IFNA16IL12RB1IFNA6CCL16CCL21IL17CIL20RAIFNA13IFIT1IFITM1CCL28IL2RBIL3RAIL12BCCL25CX3CR1IL13RA1IFNGR1CXCL5IFNA17IL6RIL27IL28RACCR5IL17BIL20IL4IL10RATRAF7IFI16CCL19CCL27CXCL11IL2RGIL7RIL18CCL5IFNA5IFNE1TRAF2IL2IFNA7IFNA14CCR7IL8RBIL17FIFITM2CCL14, / CCL15CXCR4IL2RAIL21CCL11CCR4IL4RIL10RBIL17REIL29IFNAR2CCL1CCL13CXCL16IL5IL13IL19
Genes (166): CCL1, CCL11, CCL13, CCL16, CCL17, CCL18, CCL19, CCL2, CCL20, CCL21, CCL22, CCL23, CCL24, CCL25, CCL26, CCL27, CCL28, CCL4, CCL5, CCL7, CCL8, CCR1, CCR2, CCR3, CCR4, CCR5, CCR6, CCR7, CCR8, CCR9, CX3CL1, CX3CR1, CXCL1, CXCL10, CXCL11, CXCL12, CXCL13, CXCL14, CXCL16, CXCL2, CXCL3, CXCL5, CXCL6, CXCL8, CXCL9, CXCR2, CXCR3, CXCR4, CXCR6, GBP1, GBP2, IFI16, IFI27, IFI30, IFI35, IFI44, IFI44L, IFIH1, IFIT1, IFIT2, IFIT3, IFITM1, IFITM2, IFITM3, IFNA1, IFNA10, IFNA13, IFNA14, IFNA16, IFNA17, IFNA2, IFNA4, IFNA5, IFNA6, IFNA7, IFNAR1, IFNAR2, IFNB1, IFNE, IFNGR1, IFNGR2, IFNL1, IFNL2, IFNLR1, IFT54, IL10, IL10RA, IL10RB, IL11, IL11RA, IL12A, IL12B, IL12RB1, IL12RB2, IL13, IL13RA1, IL13RA2, IL15, IL15RA, IL16, IL17A, IL17B, IL17C, IL17D, IL17F, IL17RA, IL17RB, IL17RC, IL17RD, IL17RE, IL18, IL18BP, IL18R1, IL18RAP, IL19, IL1A, IL1B, IL1R1, IL1R2, IL1RN, IL2, IL20, IL20RA, IL21, IL21R, IL22, IL22RA1, IL22RA2, IL23A, IL23R, IL24, IL25, IL26, IL27, IL27RA, IL2RA, IL2RB, IL2RG, IL3, IL3RA, IL4, IL4R, IL5, IL5RA, IL6, IL6R, IL6ST, IL7, IL7R, IL9, IL9R, JAK1, STAT1, STAT2, TNF, TNFRSF11A, TNFRSF11B, TNFSF10, TNFSF11, TRAF1, TRAF2, TRAF3, TRAF4, TRAF5, TRAF6, TRAF7
